Paper: PMC6315155
Gene lists read by software from the paper's tables and supplementary files (Rummagene). Names were converted to human gene symbols, whatever the organism studied; row order is not kept.

Column: fimmu-09-02727.nxml--Associated_gene
Caption: International collaborative efforts have generated genome informatic resources and databases, such as HapMap, **1**  AD genome-wide association studiesC11orf30, LRRC32FLGSLC25A46, SLC7A9TMEM232TNFRSF6B, ZGPATOVOL1ACTL9KIF3A, IL4, IL13IL1RL1, IL18R1,CCR4, GLB1CCDC80MHC regionCARD11ZNF365, EGR2OR10A3, NLRP10CYP24A1, PFDN4BAT1CREBL1TNXBLCE3EMRPS21IL7RIL2RAZBTB10SFMBT1VAX2PCDH9NBASTHEMISSCAPERGATA-3PRR5LCLEC16A
Genes (21): ZBTB10, CLEC16A, FLG, PRR5L, CCDC80, TNXB, VAX2, OVOL1, CARD11, SFMBT1, LCE3E, TMEM232, PCDH9, NBAS, IL2RA, THEMIS, MRPS21, SCAPER, ACTL9, IL7R, ATF6B
